Source: Rummagene, which extracts columns of genes from supplementary tables. Genes are given as human symbols even where the study used another organism, and not in the table's order.

Genes (13): ANO1 AQP1 AQP3 AQP5 AQP8 CACNA2D3 SLC12A2 SLC12A6 SLC4A1 SLC9A1 TRPC6 TRPV1 TRPV4
Column: Table_1.docx-0-Therapeutic_targets_and_prognostic_factors_in_oesophageal_cancer_OC_1
Caption: target point for novel treatment or serve as prognostic markers for ESCC or EAC (**Supplementary Table S1**)  Click here for additional data file

Paper: PMC7379034
